Paper: PMC9011194
Gene lists read by software from the paper's tables and supplementary files (Rummagene). Names were converted to human gene symbols, whatever the organism studied; row order is not kept.

Column: fcell-10-836913.nxml--Gene_name
Caption: analysis ratio results was consistent, indicating that the proteomic data were repeatable and reliable (**Table 1**)  PRM result compared with TMT-based quantitative resultLOC102176161CRNNMRC2FBP1CFIKRT74LOC108638461TNCCOL1A1LOC102178129KRT80KRT72LOC102191166ALBCPLOC102186111COL6A2COL6A1
Genes (13): MRC2, COL6A2, ALB, CFI, COL1A1, KRT72, FBP1, TNC, CRNN, COL6A1, CP, KRT80, KRT74
